Gene lists read by software from the paper's tables and supplementary files (Rummagene). Names were converted to human gene symbols, whatever the organism studied; row order is not kept.

Genes (8): CXCL1, CXCL10, CXCL11, CXCL12, CXCL13, CXCL14, CXCL3, CXCL8
Column: 12957_2021_Article_2440.nxml--TLR
Caption: Transcriptional levels of **1**  The mRNA levels of CXC chemokines in different types of OC tissues and normal tissues at transcriptome level (ONCOMINE)CXCL1CXCL3CXCL8CXCL10CXCL11CXCL12CXCL13CXCL14

Paper: PMC8600898
